Paper: PMC7775773
Gene lists read by software from the paper's tables and supplementary files (Rummagene). Names were converted to human gene symbols, whatever the organism studied; row order is not kept.

Column: abc2100_Table_S1.xlsx-S1b_experimentally_identified_c-Experimentally_validated_cSL_pairs_from_different_studies
Caption: Table S1
Genes (1425): A2M, AANAT, AARS2, AATF, ABCB5, ABCB7, ABCC4, ABL1, ACE2, ACOT11, ACSM4, ACTL6A, ACTR10, ACVR1, ACVRL1, ACY1, ADA, ADA2, ADAM22, ADAMTS14, ADAMTS18, ADAMTSL5, ADAT2, ADCY8, ADGRG1, ADH1A, ADH7, ADORA2A, ADPRM, ADRB2, AFG2A, AFG3L2, AGPAT1, AGPAT2, AGTR1, AHCTF1, AHCY, AKR1D1, AKT1, AKT2, ALAD, ALDH2, ALDOA, ALK, ALKBH3, ALKBH7, ALMS1, ALPK1, ALPL, AMFR, AMHR2, AMPH, ANAPC1, ANAPC13, ANKRD11, ANKRD26, ANKZF1, ANXA5, ANXA6, AOC3, AOX1, AP2B1, APC, APEX1, APLP1, APOOL, ARFGEF2, ARGLU1, ARID1A, ARID2, ARIH1, ARL13A, ARL2, ARL4A, ARSA, ASB16, ASB17, ASCC3, ASH1L, ASPH, ASPHD2, ATAD2B, ATM, ATP10A, ATP1A1, ATP2C1, ATP5F1A, ATP5F1D, ATP5MF, ATP5MJ, ATP5MK, ATP5PB, ATP5PD, ATP6AP1, ATP6V1B1, ATP6V1G1, ATP9A, ATR, ATXN10, AURKA, AXL, BACC1, BACH2, BCAR3, BCAT2, BCKDK, BCL10, BCL2, BCL2L1, BCL2L2, BCL3, BDP1, BFSP1, BIRC3, BIRC5, BLM, BMP1, BMPR1A, BNIP1, BNIP2, BOD1L1, BOK, BPIFA2, BRAF, BRCA1, BRCA2, BRD2, BRD4, BSG, BTF3, BTK, BUB1B, BUB3, C12orf56, C1QA, C1R, C6, CA12, CA9, CACNA2D2, CACTIN, CALR, CAMK1D, CAMK1G, CAMK2A, CAMK2B, CAMK2D, CAMK2G, CAMLG, CANT1, CAPN3, CAPZB, CARM1, CARS1, CARS2, CASK, CASP8, CASQ1, CATSPER1, CBL, CBR3, CBS, CCAR2, CCDC120, CCDC170, CCDC171, CCHCR1, CCIN, CCNA2, CCND3, CCNK, CCT2, CCT8, CD14, CD22, CD302, CD68, CD81, CD82, CD96, CDC16, CDC23, CDC25A, CDC25B, CDC26, CDC27, CDC40, CDC6, CDC7, CDC73, CDCA3, CDCA8, CDH1, CDH5, CDK1, CDK12, CDK2, CDK4, CDK5, CDK6, CDK8, CDK9, CDKL1, CDKN1A, CDKN1B, CDKN2A, CECR2, CENATAC, CENPK, CENPM, CENPO, CENPP, CENPW, CEP152, CEP192, CEP295, CEP63, CERT1, CHD1, CHEK1, CHEK2, CHMP2A, CHN1, CHRNB4, CIT, CKAP5, CKM, CLASP2, CLCN1, CLEC16A, CLK3, CLSPN, CLSTN3, CLU, CMAS, CMTR2, CNIH1, CNKSR1, CNOT1, CNOT9, CNTFR, COA3, COBLL1, COG3, COG5, COG6, COG7, COG8, COL5A3, COPA, COPE, COPS2, COPS3, COPS4, COPS5, COQ2, CORIN, COX16, COX4I2, COX5A, COX6C, COX7B, COX7C, COXFA4L2, CPS1, CRADD, CREBBP, CREBZF, CREG1, CRELD2, CRK, CRNKL1, CRNN, CRYBB1, CSF1R, CSF3R, CSK, CSN1S1, CSNK1E, CSNK1G2, CSNK2A1, CSTF3, CTCF, CTDNEP1, CTDSPL2, CTNNA1, CTNNBL1, CTNS, CTPS1, CTSD, CTTNBP2, CUL5, CWC22, CXCL16, CXXC1, CXXC4, CYB5B, CYP11B1, CYP11B2, CYP1B1, CYP26A1, CYP27B1, CYP4F12, DAG1, DAP3, DAPK3, DARS1, DBH, DCAF1, DCAF7, DCK, DCLK2, DCTN2, DCTN3, DCTN4, DCXR, DDB1, DDB2, DDR1, DDR2, DDX10, DDX18, DDX21, DDX42, DDX43, DDX46, DGLUCY, DHFR, DHODH, DHRS13, DHRS7C, DHX30, DHX37, DHX38, DICER1, DIXDC1, DKC1, DLST, DMAC1, DMPK, DNA2, DNAJB2, DNAJC11, DNASE1L1, DNM3, DNMT1, DNTTIP2, DONSON, DOT1L, DPH1, DRD2, DUSP16, DUSP2, DUT, DVL3, DYNC1H1, DYNLL1, DYNLL2, DYNLRB1, DYNLT2, E2F1, EBNA1BP2, EDA, EDA2R, EEF1A1, EEF1G, EFNA5, EFNB2, EFNB3, EFR3A, EGF, EGFR, EHMT2, EIF2AK2, EIF2B2, EIF2B5, EIF3C, EIF3D, EIF3H, EIF3M, EIF4A1, EIF4G1, EIF4G2, EIF5A2, EIF5B, EIF6, EIPR1, ELL, ELP1, ELP4, EMC1, EMC2, EMC4, EMC6, EMC7, EMG1, EMID1, EMSY, ENPP4, ENPP5, EPB41L1, EPB41L2, EPB41L4B, EPHA2, EPHB2, EPHB4, EPRS1, EPS8, ERBB2, ERBB3, ERBB4, ERCC4, ERH, ESR1, ESS2, EVC2, EXOC2, EXOC4, EXOSC1, EXOSC2, EXOSC4, EXOSC6, EXOSC9, F2RL3, FABP4, FAM50A, FANCA, FANCC, FARS2, FARSA, FARSB, FBL, FBXL20, FBXO17, FBXO28, FBXO36, FBXO5, FBXO8, FBXO9, FBXW11, FBXW7, FBXW8, FCGR1A, FCRL3, FDPS, FEZ2, FGD1, FGFR2, FGFR3, FGFR4, FGG, FH, FHIT, FIGN, FIP1L1, FLI1, FLRT2, FLT3, FMR1NB, FN3K, FNDC9, FNTA, FOS, FOXO4, FOXR1, FREM1, FRMPD1, FZD8, G6PC2, GAB1, GABPB2, GALC, GALK1, GALT, GARIN5A, GATA2, GATA3, GATAD2A, GATB, GCK, GCM2, GDF10, GDPD4, GEMIN2, GEMIN4, GET3, GFER, GFI1B, GHSR, GIMAP2, GINS4, GLB1, GLI1, GLI3, GMPPB, GMPS, GNL2, GNL3L, GNPAT, GNPDA1, GNRHR, GOLT1B, GON4L, GOT2, GPD1, GPI, GPN3, GPR157, GPX1, GRAP2, GRB2, GRHL1, GRHL2, GRIK5, GRIP2, GRK1, GRK2, GRK3, GRM2, GSK3A, GSPT1, GTF2E1, GTF2H1, GTF2H4, GTF2I, GTF3C3, GTPBP2, GTPBP4, HAL, HASPIN, HBS1L, HCCS, HCK, HCRT, HCRTR1, HDAC2, HDAC6, HECTD3, HEMK1, HIBCH, HIGD2A, HMGA1, HMGCR, HMGN2, HOMER1, HOXB13, HOXB5, HOXC5, HOXD1, HOXD11, HPS1, HPS5, HRG, HS3ST5, HSCB, HSD17B4, HSD3B2, HSD3B7, HSDL2, HSP90AA1, HSPA14, HSPA9, HSPD1, HUS1, HYPK, IARS1, IBTK, ICMT, ICOS, IER3IP1, IFIT2, IFT80, IGF1R, IGF2R, IKZF2, IL10RA, IL12A, IL1RAP, IL22RA2, IL26, IL2RG, IL36R, IL5RA, ILF3, IMPDH1, IMPDH2, INPP1, INSRR, INTS3, INTS5, IRS2, ISG20L2, IST1, ITGA6, ITGB5, ITGB7, ITM2A, JAK1, JAK2, JAK3, JTB, JUP, KANSL1, KARS1, KAT6B, KCNA10, KCNA3, KCNH4, KCNJ3, KCNJ6, KCNQ4, KCNRG, KCTD10, KCTD12, KDM1A, KDM5C, KDM6A, KIF11, KIF14, KIF18A, KIF2C, KIF4A, KIT, KLF10, KLHL25, KMT2E, KNL1, KRAS, KSR1, LACC1, LAMB3, LARS1, LARS2, LATS1, LCE5A, LCK, LEAP2, LECT2, LEO1, LGALSL, LIAS, LIG1, LIG3, LIMK2, LIN7C, LIPG, LMO2, LONP1, LOXL2, LRRC10, LRRC32, LRRC39, LSM5, LTB4R, LTC4S, LTK, LTO1, LUC7L3, LY6G6C, LZTR1, MACIR, MAD2L1, MAGED4, MAGEH1, MAGOH, MAML2, MAP2K1, MAP2K2, MAP2K3, MAP2K4, MAP2K5, MAP2K7, MAP3K1, MAP3K10, MAP3K13, MAP3K3, MAP3K4, MAP3K8, MAP4K1, MAPK1, MAPK12, MAPK3, MAPK7, MAPK8, MAPK8IP1, MAPKAP1, MAPKAPK2, MARS2, MASP2, MASTL, MAT2A, MATK, MATN2, MAX, MBTPS2, MC1R, MCAT, MCL1, MCM3, MCM3AP, MCM4, MCPH1, MED1, MED10, MED14, MED17, MED22, MED23, MED24, MED28, MED9, MEN1, MET, METAP2, METTL17, MFAP1, MICOS10, MICOS10-NBL1, MID1, MIS18A, MISO1, MLF2, MMP14, MMP25, MMP7, MMUT, MNDA, MOB3A, MPHOSPH6, MRPL10, MRPL11, MRPL13, MRPL15, MRPL16, MRPL18, MRPL19, MRPL22, MRPL23, MRPL24, MRPL27, MRPL3, MRPL30, MRPL32, MRPL33, MRPL35, MRPL36, MRPL37, MRPL39, MRPL42, MRPL43, MRPL46, MRPL49, MRPL50, MRPL57, MRPL58, MRPS10, MRPS11, MRPS14, MRPS16, MRPS18A, MRPS18B, MRPS21, MRPS23, MRPS25, MRPS27, MRPS28, MRPS30, MRPS35, MRPS5, MRPS9, MSLN, MST1R, MTA2, MTBP, MTERF3, MTHFD2, MTOR, MTPAP, MTR, MTRES1, MTREX, MTRF1L, MTX2, MUC17, MUS81, MVP, MYL11, MYLIP, MYLK, MYO1E, MYO3B, MZT1, NAA25, NAA30, NAA50, NACA, NADK, NAGK, NAGLU, NAMPT, NANP, NARS2, NAT10, NAT8, NAV3, NCAPD2, NCAPG, NCBP1, NCKIPSD, NDC1, NDE1, NDN, NDST3, NDUFA2, NDUFA8, NDUFA9, NDUFB1, NDUFB2, NDUFB4, NDUFS4, NEDD9, NEIL1, NEK2, NEMF, NET1, NF2, NFE2L1, NFKBIL1, NFYC, NIP7, NMI, NMNAT1, NNT, NOC2L, NOL10, NOL3, NOL4, NOL8, NOL9, NOLC1, NOP58, NOS2, NPEPPS, NPNT, NPR1, NPR2, NQO2, NR1H3, NR3C1, NR5A1, NRDC, NRDE2, NRXN1, NSMCE1, NSMCE4A, NT5M, NTRK1, NUBP1, NUCLEOLIN, NUDC, NUP205, NUP43, NUP54, NUP85, NUTF2, OGFOD1, OIP5, OLIG2, OPA1, OR10AG1, OR2B11, OR4E2, OR4K1, OR9A2, OSBPL9, OTOF, OXGR1, OXT, P2RY6, PAFAH1B1, PAK3, PAK6, PALMD, PARD6A, PARP1, PARP12, PAXBP1, PBK, PBRM1, PC, PCBD1, PCLAF, PCSK2, PDCD5, PDCD7, PDGFRA, PDGFRB, PDK1, PDRG1, PDSS2, PDZK1, PELO, PES1, PEX11A, PFAS, PFKFB1, PFKFB4, PGD, PGK1, PGPEP1, PHF1, PHF5A, PHF7, PI3, PI4KB, PIK3C2B, PIK3C3, PIK3CA, PIK3CB, PIK3CD, PIK3CG, PIK3R1, PIK3R2, PIKFYVE, PIM1, PIM2, PIN1, PINK1, PIP4K2A, PITRM1, PITX2, PIWIL4, PJVK, PKD1L3, PKLR, PKN1, PLA2G2A, PLA2G2E, PLA2G4C, PLAUR, PLCG2, PLEKHB1, PLK1, PLK3, PLOD1, PLSCR1, PLXNB1, PMF1, PMPCB, PMVK, PNISR, PNMT, PNN, POGLUT2, POLA1, POLB, POLD1, POLD3, POLE, POLE2, POLG, POLH, POLK, POLM, POLN, POLR1H, POLR2A, POLR2B, POLR2E, POLR2G, POLR2H, POLR2I, POLR2J, POLR2K, POLR3A, POLR3B, POLR3F, POMC, PON2, PPARA, PPAT, PPCS, PPIE, PPIL1, PPME1, PPP1CC, PPP2R1A, PPP2R2A, PPP3R1, PPWD1, PRC1, PRIM2, PRKAA1, PRKAB1, PRKAR1A, PRKCA, PRKCD, PRKCE, PRKCZ, PRKDC, PRMT5, PRODH, PROK1, PRPF18, PRPF19, PRSS8, PRTN3, PSEN1, PSMA2, PSMA4, PSMB4, PSMB6, PSMB7, PSMC1, PSMC2, PSMC6, PSMD1, PSMD12, PSMD14, PSMD4, PSMD6, PSPH, PTCD1, PTCD3, PTEN, PTGS1, PTK6, PTP4A2, PTPN1, PTPN23, PTPN9, PTPRE, PTPRJ, PTPRZ1, PTTG1, PWP1, RAB10, RAB18, RAB2A, RAB5B, RAB6A, RAB9B, RABGGTB, RABL3, RAC1, RAD17, RAD21, RAD51, RAD9B, RAE1, RAG1, RAG2, RAN, RAP1A, RAP1GDS1, RAPGEF1, RASGRF1, RASGRF2, RASL11A, RASSF7, RB1CC1, RBBP8, RBFA, RBM17, RBM22, RBM25, RCHY1, REG1A, RELA, REXO2, RFC4, RFC5, RFX4, RGCC, RGS20, RHBDL2, RHOA, RIC1, RIMS1, RINT1, RIOK1, RMI2, RNF130, RNF145, RNF20, RNF41, RNGTT, ROMO1, ROR1, RPA2, RPA3, RPF2, RPGR, RPL10, RPL11, RPL13, RPL13A, RPL23, RPL24, RPL27, RPL28, RPL3, RPL30, RPL32, RPL35, RPL36A, RPL5, RPL8, RPLP1, RPLP2, RPP25L, RPP30, RPP38, RPRD2, RPS12, RPS18, RPS21, RPS27A, RPS28, RPS6KA2, RPS6KB1, RPSA, RPTOR, RREB1, RRM1, RRM2, RRN3, RRP9, RRS1, RSBN1, RTEL1, RTF1, RTN2, RUNX2, RYR2, SAE1, SAP18, SAXO4, SCN8A, SCO1, SCYL1, SDC4, SDCCAG8, SDHC, SEC13, SEC14L3, SEC22B, SEC23IP, SEC24A, SECISBP2L, SEH1L, SERPINI1, SF3A1, SF3B1, SFXN1, SFXN2, SGMS1, SGMS2, SGO1, SH3KBP1, SH3PXD2B, SH3TC2, SHCBP1L, SHKBP1, SHOC1, SHTN1, SKA3, SKIC2, SKIC8, SLC11A2, SLC15A3, SLC16A5, SLC16A8, SLC17A7, SLC1A4, SLC22A3, SLC25A1, SLC25A2, SLC25A26, SLC2A2, SLC35A1, SLC35A2, SLC35G2, SLC39A9, SLC7A1, SLC7A6OS, SLITRK2, SLMAP, SLU7, SMAD4, SMARCA4, SMARCB1, SMC4, SMC5, SMNDC1, SNAP23, SNAPC1, SNIP1, SNRNP200, SNRNP70, SNRPB, SNRPC, SNRPD3, SNRPG, SNRPN, SNTB2, SNU13, SNW1, SNX2, SON, SORT1, SPACA7, SPAG7, SPAST, SPATA17, SPDL1, SPHK1, SPHK2, SPOUT1, SPTBN5, SPTLC1, SPTLC2, SPTY2D1, SRC, SRD5A1, SRD5A3, SRFBP1, SRP19, SRSF7, SRXN1, SSB, SSBP1, SSR3, ST6GALNAC5, ST8SIA3, STAR, STARD6, STAU2, STK35, STT3A, STXBP4, SULF2, SULT1A2, SULT1B1, SULT4A1, SUV39H1, SUV39H2, SUZ12, SYPL1, SYPL2, SYVN1, TAF1, TAF1A, TAF2, TAF5, TAOK1, TAPBP, TAPT1, TASOR, TBC1D31, TBCB, TBCD, TCF25, TCOF1, TDRD7, TEAD2, TFB1M, TFCP2L1, TGIF2, TIE1, TIMELESS, TIMM22, TIMM23B, TIMM9, TIPIN, TK1, TK2, TKTL1, TLNRD1, TM9SF2, TMED10, TMED2, TMED8, TMEM117, TMEM131, TMEM131L, TMEM135, TMEM167A, TMEM177, TMEM248, TOMM20, TOMM22, TOP1, TOP2A, TOP3A, TPP2, TRA2B, TRAPPC2L, TRERF1, TRIB1, TRIM3, TRIM44, TRIP13, TRMT5, TRNAU1AP, TRPM7, TRRAP, TSC1, TSEN2, TSLIG1, TSLIG3B, TSPAN15, TSPYL5, TSSK1B, TTC21B, TTC4, TTC7B, TTI2, TTLL3, TUBA1A, TUBB, TUBGCP3, TUBGCP4, TUBGCP5, TULP2, TWIST1, TXK, TXNDC15, TYK2, UBA2, UBA3, UBAC2, UBAP1, UBAP2L, UBB, UBC, UBE2D1, UBE2D3, UBE2E1, UBE2I, UBE2M, UBE2R2, UBE2Z, UBE3B, UBE4B, UBTF, UMPS, UNC50, UNKL, UPF1, UQCRB, URI1, USE1, USP30, USP6, USP8, USPL1, UTP4, VAMP3, VAV1, VEGFA, VMP1, VNN1, VPS29, VPS33A, VPS35, VPS39, VPS41, VPS4A, VPS52, VPS53, VPS54, VPS72, VTI1A, WARS2, WASF3, WDR3, WDR36, WDR37, WDR62, WDR7, WDR70, WDR77, WEE1, WEE2, WFDC12, WFDC13, WNK1, WWC1, XAB2, XAGE3, XPO1, XRCC1, XRCC5, XRN2, YAP1, YES1, YTHDC1, ZBTB5, ZC3H10, ZC3H13, ZC3HAV1L, ZCCHC9, ZDHHC16, ZFAT, ZFP37, ZFYVE16, ZMAT1, ZMAT2, ZMAT5, ZNF12, ZNF260, ZNF33A, ZNF383, ZNF485, ZNF511, ZNF512, ZNF550, ZNF556, ZNF574, ZNF584, ZNF598, ZNF695, ZNF830, ZNRF2

Column: abc2100_Table_S6.xlsx-S6a_TSGs-Tumor_suppressor_gene_together_with_the_TCGA_cancer_types_in_which_their_loss_is_annotated_to_have_a_tumor-driving_function_as_per_the_COSMIC_database
Caption: Table S6
Genes (103): ACVR2A, ARHGEF10, ARID1A, ARID1B, ARID2, ATP2B3, ATR, ATRX, AXIN1, AXIN2, BAP1, BARD1, BAX, BAZ1A, BRCA1, BRCA2, CASP3, CASP8, CCDC6, CDC73, CDH1, CDH10, CDK12, CDKN1B, CDKN2A, CHD2, CLTC, CPEB3, CSMD3, CTCF, CUL3, DICER1, DROSHA, EED, EIF3E, ELF3, ETV6, FAS, FAT1, FAT4, FBLN2, FBXW7, GPC5, GRIN2A, HNF1A, KDM5C, KEAP1, LATS2, LEPROTL1, LRP1B, LZTR1, MAX, MEN1, MLH1, MSH2, MSH6, N4BP2, NCOA4, NCOR1, NCOR2, NDRG1, NF2, PBRM1, PIK3R1, POLE, PPARG, PPP6C, PTPN13, PTPRD, PTPRK, PTPRT, RAD17, RB1, RBM10, RFWD3, RNF43, ROBO2, RSPO2, SDHA, SETD1B, SETD2, SFPQ, SFRP4, SIRPA, SMAD2, SMAD3, SMAD4, SMARCD1, SPOP, STAG2, STK11, TGFBR2, TPM3, TRIM33, TSC1, UBR5, USP44, VHL, WNK2, ZFHX3, ZMYM3, ZNF331, ZNRF3

Column: abc2100_Table_S6.xlsx-S6b_cSL_partners_of_TSGs-Tumor_Suppressor_Gene
Caption: Table S6
Genes (36): ARID1A, ARID1B, AXIN1, AXIN2, BARD1, BAZ1A, BRCA1, CDH1, CDH10, CHD2, CSMD3, CTCF, CUL3, DICER1, EED, EIF3E, ELF3, FAS, FAT4, FBLN2, GRIN2A, MEN1, MLH1, MSH2, PBRM1, PTPRK, RB1, RSPO2, SFPQ, SMARCD1, SPOP, STK11, TPM3, TRIM33, VHL, ZNF331

Column: abc2100_Table_S6.xlsx-S6b_cSL_partners_of_TSGs-cSL_Partner_Gene
Caption: Table S6
Genes (1181): AADAC, AADACL2, AAGAB, AARSD1, ABCF1, ABCG4, ABHD3, ABHD4, ABITRAM, ACAA1, ACADS, ACKR3, ACOT6, ACOX2, ACOX3, ACP2, ACTL7A, ACTL9, ACTRT2, ADAM19, ADAM23, ADAM33, ADAMTS15, ADAMTS2, ADAMTS3, ADAMTS4, ADARB2, ADCY6, ADGRG1, ADH1A, ADH6, ADHFE1, ADISSP, ADPRHL1, ADPRS, ADRA1D, ADRA2B, AFDN, AGO3, AGPAT2, AGRN, AGTR1, AGXT, AIFM2, AIMP2, AKT1, ALAD, ALAS1, ALDH16A1, ALDH7A1, ALG1, ALKBH8, ALOX5, AMOTL1, ANAPC2, ANGPTL5, ANGPTL7, ANKDD1A, ANKRD13D, ANKRD50, ANKRD53, ANKRD54, ANLN, ANP32B, ANTXR1, ANXA6, AOC3, AOX1, AP1M1, AP2M1, AP4B1, AP4E1, APLP2, APMAP, AQP2, AQP5, AQP7, ARHGAP17, ARHGAP24, ARHGAP6, ARRDC1, ARSK, ASAP2, ASB11, ASB4, ASB5, ASCC2, ATAD3A, ATAD3C, ATG101, ATP1A1, ATP1B2, ATP2C2, ATP6V0B, AURKA, AURKC, AVPR1A, AXIN1, AXL, B3GNT4, BABAM2, BACE2, BAIAP2L1, BARHL1, BCHE, BCL10, BCO2, BEND3, BICC1, BLOC1S1, BNC2, BORA, BRD9, BRI3, BRINP3, BUB1, C1R, C1S, C4BPA, C9orf72, CA2, CA7, CABP2, CABP4, CACNA1S, CACNB3, CACUL1, CAMK2A, CAMK2D, CAPN3, CAPZA3, CAPZB, CARHSP1, CASP7, CASP8, CAV2, CBLC, CBR1, CCDC181, CCDC59, CCND3, CCNF, CCNK, CCNL2, CD151, CD302, CD36, CD40, CD81, CD86, CDA, CDAN1, CDC25A, CDC25B, CDCA4, CDCA7, CDCA7L, CDCA8, CDH19, CDH24, CDKL2, CDO1, CELA2A, CENATAC, CENPK, CENPM, CEP43, CES5A, CFAP45, CFAP90, CFHR1, CFL1, CHCHD3, CHD5, CHI3L2, CHLSN, CHN1, CHPF, CHRM2, CHST12, CHST13, CIB3, CINP, CKMT1A, CKMT1B, CKMT2, CLCNKA, CLCNKB, CLDN22, CLEC2B, CLEC3B, CLEC4E, CLIC1, CLIP2, CLIP4, CLOCK, CLTB, CMSS1, CMTR1, CNDP2, CNPPD1, CNPY4, CNTN5, CNTN6, CNTNAP3, COASY, COL1A1, COQ10B, CORO1B, CORO2B, COXFA4L3, CPB2, CPE, CPEB1, CPEB2, CPN1, CPNE6, CPT2, CPTP, CREB5, CRIP1, CRIP2, CRP, CRPPA, CRTAP, CST2, CST3, CTDP1, CTDSP1, CTNNA2, CTNND1, CTRB2, CTSG, CTTN, CWF19L2, CYBRD1, CYP11A1, CYP1A1, CYP1A2, CYP20A1, CYP27B1, CYP2C18, CYP2D6, CYP2R1, DAAM2, DAB1, DAB2, DAGLB, DALRD3, DCHS1, DCN, DCSTAMP, DCUN1D3, DDAH1, DDHD2, DDIT4L, DENND3, DEPDC1B, DES, DFFA, DGUOK, DHDDS, DHRS1, DHX38, DIAPH3, DIRAS3, DIXDC1, DLG4, DLG5, DLX4, DNAJC7, DNASE1L1, DNM1, DNTTIP1, DOLPP1, DPP7, DRC11, DSP, DYNC2H1, DYSF, E2F1, E2F3, EBNA1BP2, ECE1, ECHDC3, EDC3, EDNRA, EFEMP2, EGLN2, EGR2, EGR3, EHMT2, EIF2AK1, EIF4G1, ELF5, ELP1, EMC9, ENDOU, EPB41L5, EPHA2, EPHA7, ERGIC1, ERI2, ESYT1, ETS2, EYA3, F12, F2R, FABP2, FABP4, FAIM2, FAM234A, FAM50B, FANCI, FARP1, FAXDC2, FBLN1, FBLN5, FBLN7, FBN3, FBXL6, FBXO24, FBXO32, FBXO42, FCN2, FERMT3, FGD2, FGD4, FGF14, FGF18, FGFR1, FGGY, FGR, FHL2, FKBP1B, FLII, FLNB, FLNC, FLOT2, FMNL3, FOXH1, FOXI1, FOXO3, FOXP2, FREM1, FREM2, FRMD6, FST, FSTL1, FTMT, FUCA1, FUCA2, FURIN, FYRD1, FZD2, FZD7, GABRG3, GAD2, GADL1, GALE, GALNT16, GAS6, GCHFR, GDF6, GEMIN6, GEMIN7, GFOD1, GFOD2, GFPT2, GGH, GGT5, GHR, GINS3, GIT1, GJC2, GLE1, GLI1, GLI2, GLI3, GLIPR1L1, GLMN, GLMP, GLRB, GLRX2, GMNN, GMPR, GNB1, GNG13, GNG5, GNMT, GNS, GPM6A, GPN2, GPR19, GPSM2, GPX3, GRHL1, GRK5, GSN, GSTM5, GSTP1, GSX2, GTF3C5, GTPBP1, GUCD1, H1-4, H1-8, H4C7, H6PD, HABP2, HAT1, HBB, HCN1, HCN2, HDAC7, HDLBP, HECTD3, HERC2, HES4, HGSNAT, HHIP, HHIPL1, HINT2, HK1, HK3, HLCS, HMGCL, HMGN3, HMGXB3, HMX3, HNRNPC, HNRNPK, HOXB1, HOXB6, HOXB7, HOXC11, HOXC5, HOXC9, HPCAL4, HS6ST3, HSD17B1, HSD3B2, HSPB8, HSPBAP1, HTR3C, HTRA3, HYAL1, HYI, ICMT, ID3, IDH2, IFFO1, IFIH1, IGF2BP1, IGF2BP2, IGF2BP3, IGFBP1, IGFBP5, IGFBP6, IHH, IK, IKZF3, ILRUN, IMMT, INPP5A, INPP5B, INPP5E, INTS13, INTS4, IQGAP3, ISG15, ISL2, ITGA5, ITGA9, ITGB5, ITIH3, ITM2B, ITPR3, JPH2, KALRN, KANK1, KATNAL2, KCNA4, KCNA6, KCNG4, KCNH3, KCNH5, KCNIP1, KCNJ12, KCNJ3, KCNJ4, KCNK7, KCNQ1, KCNS2, KCNT1, KIAA0319L, KIF17, KIF20A, KIF23, KIF6, KIF7, KIRREL3, KLF10, KLF2, KLHL1, KLHL14, KLHL18, KLHL26, KLHL27, KLK3, KMT5C, KNTC1, KPNA6, KPTN, KREMEN2, KRT32, KRT34, KRT37, KRT79, LAMB2, LAMC3, LAP3, LAPTM4B, LARGE2, LARP4B, LCLAT1, LDB2, LDLR, LDLRAP1, LEFTY1, LEMD2, LFNG, LHB, LHX1, LHX2, LIN7A, LIN9, LIPJ, LMAN2, LMBR1L, LMNA, LMNB1, LMNB2, LMX1B, LOXL4, LPAR1, LPIN2, LPP, LRCH4, LRFN2, LRFN4, LRPPRC, LRRC34, LRRC42, LRRC59, LRRC8A, LRWD1, LSAMP, LSMEM1, LTK, LUM, LXN, LY6E, LYAR, LYPLA2, MAB21L1, MAD1L1, MAD2L2, MAK, MAMDC2, MAP2K3, MAP3K12, MAP3K6, MAP7, MAPK7, MASP1, MASTL, MCRS1, MCTP1, MCUB, MED19, MED24, MED27, MED8, MEGF10, MEIS2, MELTF, MEOX1, MEX3D, MFAP4, MFSD2B, MGLL, MIB2, MICOS10, MIF, MIP, MITD1, MMEL1, MMP19, MMP2, MMP23B, MOB3C, MORC2, MORN2, MORN5, MOSPD3, MPHOSPH6, MPO, MPP2, MREG, MRPL17, MRPS22, MRPS34, MRPS5, MRRF, MSTO1, MTA1, MTCH2, MTX2, MUL1, MUSK, MX1, MYBBP1A, MYBL2, MYF6, MYH2, MYH9, MYL11, MYL6, MYO1A, MYO1F, MYO9B, MYOG, MYOT, NABP2, NADK, NAGA, NCAM1, NCAPH, NCLN, NDFIP1, NDUFB3, NDUFS8, NECAB3, NEDD4L, NEK8, NEK9, NELFB, NEO1, NEURL1, NEURL1B, NFASC, NFATC1, NFIB, NFIC, NFYC, NID1, NINJ2, NIPSNAP3B, NKIRAS2, NLGN1, NME5, NMI, NMNAT1, NMUR1, NOS1, NOTCH1, NPNT, NPR2, NPR3, NPTX2, NPY5R, NR2E3, NR4A3, NRBP2, NRM, NRXN1, NSD3, NSMCE2, NT5C1A, NT5C3B, NTAN1, NTNG1, NTRK2, NTRK3, NUCB1, NUCLEOLIN, NUDT22, NUP188, NUP35, NUSAP1, NYX, ODF2, OLFM3, ONECUT1, OPRL1, OR2B2, OR4F15, OR8B3, OR9I1, ORAI1, ORC6, OSBPL5, OVOL1, P3H2, PACS1, PADI1, PAFAH2, PAK6, PAMR1, PAN2, PARK7, PARP6, PATL1, PBX3, PCBP2, PCDH18, PCDHA11, PCDHB1, PCDHB16, PCDHB8, PCDHGA11, PCDHGB7, PCK2, PCLAF, PCOLCE, PCYOX1L, PCYT1B, PDAP1, PDE11A, PDE1A, PDE2A, PDE7B, PDGFA, PDHA2, PDILT, PECR, PEF1, PEX14, PGD, PGK2, PGM5, PHLDA2, PHYH, PHYHIP, PIAS1, PIM1, PIM3, PINK1, PIP4K2C, PITPNM2, PKD2L2, PKP3, PLA2R1, PLCD4, PLEK2, PLIN2, PLSCR4, PLTP, PLXNA3, PLXNA4, PMEL, PODN, POLD1, POLE, POLR2A, POLR3G, POMGNT1, POTEE, POU4F3, PPARD, PPEF2, PPHLN1, PPIAL4C, PPIAL4G, PPM1J, PPM1K, PPM1M, PPP1R16A, PPP1R3B, PRC1, PRDM16, PRDM6, PREB, PRKACG, PRKD1, PROS1, PRPF40A, PRPH, PRPH2, PRSS22, PSMD9, PSME2, PTCD1, PTPN1, PTPN5, PTPN7, PTPRF, PTPRO, PXDN, PYCARD, PYGM, QNG1, QPRT, QSOX1, QSOX2, RAB11FIP5, RAB17, RAB20, RAB27A, RAB3B, RAB3C, RAB42, RAB5C, RAB5IF, RAB8A, RABAC1, RABGGTA, RABIF, RAD54L2, RADIL, RALB, RALGAPA2, RAMAC, RANBP10, RAP1GAP, RARG, RASA3, RASAL2, RASL11A, RASL12, RASSF9, RBCK1, RBIS, RBM24, RBMS3, RCAN1, RCAN3, RCE1, RDH12, RECK, RECQL4, RELA, RER1, RFWD3, RGS19, RGS6, RHBDD1, RHBDF1, RHBDL2, RHOF, RHOG, RIN1, RMC1, RMI2, RNF123, RNF217, RNPEP, RNPEPL1, ROPN1L, RPL22L1, RPP25, RPP30, RPP40, RPS6KA1, RRAGC, RSAD2, RTEL1, RTN4, RTRAF, RUMY1, RUNX3, RYR2, S100A13, S1PR3, SAAL1, SACK1H, SAG, SAP18, SASS6, SATB2, SCAMP2, SCAMP4, SCGN, SCMH1, SCN11A, SCN3B, SCN5A, SCRIB, SCUBE2, SDC2, SDF4, SDR16C5, SEC14L3, SELENOI, SELENON, SEMA3E, SEMA4B, SEMA6D, SENP3, SERPINE1, SESN3, SFN, SFPQ, SFRP1, SGCG, SH3BP1, SH3KBP1, SHARPIN, SHKBP1, SHOX2, SIM1, SIN3B, SIX3, SKI, SLC10A4, SLC12A1, SLC15A3, SLC17A7, SLC17A8, SLC19A1, SLC19A3, SLC20A2, SLC22A12, SLC22A7, SLC22A8, SLC24A4, SLC25A20, SLC25A25, SLC25A37, SLC26A6, SLC29A2, SLC2A12, SLC30A4, SLC31A1, SLC33A2, SLC35A4, SLC35F6, SLC37A1, SLC39A6, SLC41A2, SLC43A3, SLC4A3, SLC52A2, SLC5A2, SLC5A4, SLC5A6, SLC61A1, SLC66A2, SLC6A1, SLC6A4, SLC7A2, SLC9A1, SLCO3A1, SLCO4A1, SLIT2, SLIT3, SMARCD3, SMG5, SMPDL3B, SNIP1, SNRNP35, SNX10, SNX17, SOD2, SOD3, SORCS1, SORCS2, SOX10, SOX15, SPAG4, SPC25, SPDL1, SPDYA, SPRY1, SPTLC3, SREBF1, SREBF2, SRGAP1, SRSF7, SSB, ST3GAL2, ST3GAL3, ST8SIA5, STAC3, STAT5A, STEAP4, STIL, STIM1, STK10, STK32B, STMN1, STX11, STX2, SULT1A2, SULT1E1, SUN3, SUPT7L, SURF1, SV2B, SVEP1, SWAP70, SYT1, TAAR6, TAAR8, TACR2, TACR3, TAF1L, TAF4, TAF8, TAGLN, TAGLN2, TANC1, TAP1, TAP2, TBC1D1, TBC1D2B, TBX5, TCEA3, TCERG1, TCF19, TCF21, TCF4, TCF7L1, TCIRG1, TEAD4, TECRL, TEKT1, TEKT2, TEKT3, TERT, TEX10, TFAM, TFB1M, TFCP2L1, TFPI2, TGFB1I1, THBD, THEM4, THOC7, THUMPD2, TIMELESS, TIMP4, TINAGL1, TIPE3, TIPIN, TJAP1, TLE4, TLL1, TLN1, TLR3, TM9SF1, TMA16, TMBIM1, TMBIM6, TMC7, TMCO4, TMEM174, TMEM177, TMEM214, TMEM222, TMEM38A, TMEM63B, TMEM69, TMIGD1, TMX3, TNNI3K, TOE1, TONSL, TOR1A, TOR2A, TP73, TPD52L2, TPPP2, TPX2, TRADD, TRAF7, TRAPPC1, TRIM27, TRIM46, TRIP12, TRIP4, TRIP6, TRPC7, TRPM1, TRPM3, TRPM6, TRPV4, TSC22D2, TSLIG2, TTC27, TTC32, TTC38, TTC39B, TTF2, TTI1, TTK, TTLL12, TTLL13, TTLL4, TUB, TWIST1, TXLNA, TXNRD3, UBAC1, UBE2J2, UBE2V1, UBE4A, UBR4, UBXN1, UCN, UCP2, UFSP2, UGCG, ULK2, UNC45A, UPF1, UPF3A, UPP1, UROD, USP18, USP19, USP40, UTP6, VAX2, VIP, VKORC1, VPS35L, VPS52, VRK3, WARS1, WDR33, WDR4, WDR43, WDR7, WDR73, WDR75, WDTC1, WFIKKN2, WNT1, WNT10B, WNT11, WNT4, WNT7A, XPO5, XPO6, XYLT2, YBX3, YIPF1, YIPF2, ZBTB16, ZBTB17, ZBTB44, ZBTB48, ZC3H12A, ZC3H8, ZCCHC8, ZCCHC9, ZDHHC14, ZDHHC24, ZDHHC4, ZDHHC5, ZDHHC7, ZFP36L1, ZFPM2, ZHX3, ZMAT3, ZNF264, ZNF384, ZNF418, ZNF467, ZNF513, ZNF521, ZNF598, ZNF625, ZNF629, ZNF662, ZNF71, ZNRD2, ZWILCH, ZYX

Column: abc2100_Table_S6.xlsx-S6c-TSGs_that_are_robustly_explained_by_the_cSL_effect
Caption: Table S6
Genes (10): ARID1A, ARID1B, BRCA1, CDH10, EED, EIF3E, FAS, MEN1, MSH2, TPM3
